Paper: PMC10850424
Gene lists read by software from the paper's tables and supplementary files (Rummagene). Names were converted to human gene symbols, whatever the organism studied; row order is not kept.

Column: mmc1.pdf-1-Gene
Genes (38): AOC3 BHLHE41 CASQ1 CCDC80 CPA4 CPXM2 CTSE CYP4F12 DEGS1 EFEMP1 EPHB6 ETV7 FOXA1 GAS6 GATA2 HNF1B HOXB3 HSPB6 KLK5 KLK6 MFAP4 MST1R OVGP1 PLA2G2F PPARG PPFIBP2 PRELP PSCA PTGIS RHBG SMAD6 SPARCL1 SPOCD1 SRCIN1 ST3GAL5 TBX3 UCHL1 VEGFA

Column: mmc1.pdf-2-TNFAIP2
Genes (24): ACOXL ACTC1 ALOX5 BTG2 CD109 CRTAC1 CTSB FBP1 FN1 GOLGA8A MT1X PCSK9 PTPRR RBBP8NL SERPINB2 SLC45A3 SMIM22 SPAG4 SPINK4 SPON1 TEAD4 THBS2 TMC7 ZNF683
